Paper: PMC12670561 (part 2 of 2)
Gene lists read by software from the paper's tables and supplementary files (Rummagene). Names were converted to human gene symbols, whatever the organism studied; row order is not kept.

Column: mmc2.xlsx-Sheet1-Unnamed_1
Genes (2406): SH3TC1, ZFP42, IRAK2, NDRG4, PLXNA2, CNKSR3, COX10, PPY, TES, SLC12A9, ME3, FTCD, TTLL7, POLG2, BICDL1, EI24, GPKOW, CD302, TRHDE, KCNJ12, BMP2, FRY, GLIPR2, THAP4, ITGAM, GALNT4, GRIN2A, FBXW9, F11R, NDRG1, ZBTB22, NUDT7, RIOX2, KIF26A, TMEM45A, PTPRS, RYR2, BBC3, SLC10A4, RENBP, MPP1, FBXO3, LASP1NB, EDN2, HSPA1B, CACNG8, AMIGO1, AP1S3, ARL6IP4, CD53, CNGA1, GPRIN2, SYN1, PXDC1, SELPLG, RABGGTA, HINT2, HOXD8, STAP2, ADAMTSL4, ZNF74, TET1, TBC1D2B, RHBDL1, DTWD2, QPRT, DHRS4L2, CCDC78, NKIRAS1, HBG1, C19orf38, AMER1, TRIB2, RILPL2, DISP2, NHERF2, RASAL1, LAPTM4A, HIVEP2, GRB10, VSIR, NOLC1, PLS3, ESRRG, TAGLN, PDE2A, STIMATE, RSAD2, FAM3C, GCSAM, TMX4, HBA2, DDAH2, MYBL1, CASKIN2, SESN3, EPHX2, ZNFX1, PRMT1, TAF4B, PAK6, TNFRSF10D, PTGS1, GDF15, MAFG, MAZ, TMEM52, CYSTM1, HPS4, GNPNAT1, LATS2, SLC39A10, NDEL1, MYOM1, HFE, ATP8A2, KLHDC8B, STXBP2, SYTL5, HMGA2, ACTN1, CCDC90B, HRH2, FBXO16, IL4I1, JAZF1, ADAM19, ZBTB42, RICTOR, RUSC2, KCTD14, LHFPL6, RFTN1, LAIR2, FAM184B, MAPK8IP2, TIMP1, TTC21A, EARS2, PRSS57, TCAP, FAM222A, KIAA0232, LAMA3, COA1, EBPL, BZW1, ZNF239, PAK4, TMEM236, NTN1, MAN1C1, PLD1, ERAL1, TARBP1, FAM43A, ASNS, SOD3, ZNF593, BID, TTC7B, ITGA6, TIPE2, TINCR, NOPCHAP1, BEND3, MYT1, MME, RASGRF1, PARP15, MARCHF2, CYTL1, ALDH1B1, NUDT4, GSTM2, TMEM63A, CIB2, PROKR1, ABR, DNMBP, RYR1, GDI1, PI4K2A, PRKCD, CD3D, COLEC12, LTBP1, TACC2, RIMBP3, SLC7A11, FBXW4, SESN2, EPAS1, NUDT19, CNNM1, MYORG, FRRS1, YPEL5, RBM14-RBM4, GPR63, WAS, AQP5, OLIG1, ITPK1, PLAAT4, FOXRED2, CREM, NPY1R, HK2, MYBPC2, AQP10, PTHLH, CAMSAP2, KIAA0513, P2RX7, FOXO6, C1orf226, BRPF3, MAPK15, ZDHHC9, VAV1, GPNMB, LIX1L, WARS1, ALKBH6, SLC25A15, LGMN, ASS1, MFSD6, DUOXA2, H3C12, STXBP1, BEX2, CD163L1, F12, TSPAN8, FUT9, POU2F2, SLC29A2, CHAC1, CHKA, BDH2, LNP1, PTGR2, AHSG, MYB, KAT2B, CD247, CUEDC1, TP53INP2, PRDM13, B9D1, FCER2, OOSP4A, SYTL4, IL18BP, DNAAF2, IRAK3, LTBP3, LYRM9, MAP3K21, PTGS2, MAFF, TRIM10, SPINK4, HERC5, OSBPL10, DUSP4, HIBADH, MORC4, CA13, ARK2N, SLC35D4, CCNB3, GRINA, NR4A3, H2BC6, GCSH, AHSP, WSCD2, CARNS1, SLC26A1, BCL6B, LRAT, DOCK1, TTYH2, OAF, NRAS, HSPA13, RAP1GAP2, H1-0, H2BC21, DNAH6, RCN3, RELB, KBTBD11, EPS8L3, TMEM217, FGF9, MFAP3L, CRB2, PPP1R15B, KANK1, VGF, ANKRD13B, SORBS1, RIC8A, TWNK, PDE6A, MRPS12, PTPN6, PDE3A, NAP1L5, TMEM164, RAMACL, TFIP11, MGST3, EHD4, SLC16A14, TVP23B, HDX, ST8SIA4, PLBD2, SEPTIN10, PTGER1, IFIT1B, GULP1, TMEM233, AHCYL2, WNT5B, FSCN1, MRPS17, C20orf204, MIB1, CRYM, NAGK, IFIT1, OLFML2B, TMEM74B, TAF1A, S100A1, PIK3CB, KDM4D, SLC66A1, SH2D6, ARHGEF16, LIF, STK39, PRSS22, CHST13, BCAT2, CAVIN2, EHHADH, TULP4, NOXA1, TRAM2, PTGER3, PPP1R3G, SOAT1, N4BP2L1, PURB, GPR153, RGS9BP, ZFPM2, PKM, AKAP1, ADGRA2, BMF, IGF2BP2, GCH1, KLLN, PDZD8, C11orf24, ZNF280B, ZFHX3, OPTN, MYBBP1A, RPS6KA2, IFI44, SERINC5, ARHGAP27, BPGM, DYNC1LI2, DUSP18, NDUFB5, CD22, AKAP4, GBP4, IFNGR1, THAP10, FZD9, ST6GALNAC4, ADRA1D, ATG14, C3orf52, ZNF711, KCTD15, C3orf18, GSTK1, SLC26A11, ERG, SHOX2, SYNE3, GOLGA8G, P2RY8, EIF4EBP2, HECTD4, PTMS, NXPE3, LMTK3, LDLRAD3, PWWP2B, PLPP1, ALKBH2, KCND1, KRT15, IL1R1, MATK, TNXB, TMEM86A, MYO10, CA11, NADK2, THRA, LRRC75A, DACH1, LSR, LY9, RNF157, PCSK9, HYPK, PLXNB2, OR2AT4, MLKL, DHRS9, CCL4, PSMG4, ELOVL2, FXYD4, ZBTB32, TMEM9, IGSF8, MYO1G, PCED1A, PPL, RHOH, PROCR, RTP3, PDGFA, ZNF69, CRYBG1, PRR35, MEIS2, FOXO3B, CLEC2D, PYCR2, ARID5A, SCARB1, SERPINB1, LRP1, KAZN, CYP2S1, H2BC8, GCKR, FKBP14, H2AC13, CTSE, SLC29A3, LONRF2, HEXIM1, PLEKHA7, NRXN2, COX18, MAN1A1, DNAJC18, SPTBN2, ENPP4, NCEH1, ACRBP, TBC1D7, EYA1, PSMB9, ZNHIT6, CD69, APC2, IGFBP7, HGH1, RRAGD, ELOVL7, EPHA2, HACD4, PHF7, KIAA0040, WASL, IKZF3, TMEM201, TPO, ACSS1, ABCA4, SLC25A10, ABHD5, ZNF480, DNAH9, NHSL2, RUNX1, EVI2B, ST3GAL5, SDC4, LCAT, PATZ1, TEAD2, RGCC, DZIP1, H2BC5, ERICH2, ALDH4A1, PM20D2, ACP6, ASB13, E2F5, DDR1, C14orf180, MRNIP, CARHSP1, NATD1, SLC30A1, ABCA1, POM121, CIPC, ST6GALNAC6, PLEK, HMCN1, FDXACB1, PTRH1, PIK3R5, REEP6, GPCPD1, RYR3, CDKL5, PLLP, DNAJB9, SFN, LRFN1, PDZK1IP1, TMEM141, AKTIP, ACHE, NANOS1, CIART, LIN7A, NRM, FKRP, PHTF2, APH1B, RRAD, SENP3, DMTN, GPR68, MRPL4, KLF5, SLC6A16, CYRIA, LPCAT2, PTDSS1, PTS, ATP6V1E1, ZNF589, PPP1R1B, JUN, SPATA13, MARCHF3, GRK3, RHOB, XAF1, CRACR2A, ARHGAP45, ARSD, CLUL1, GATM, PDCL, PIP4P1, COX17, TIPE3, MAP10, CCDC92, PLA2G4C, SEL1L3, RAI14, GTPBP2, PLAT, MYRFL, NELL2, CDKN2B, SLFN5, DTD2, GIT1, H2AC16, MEIOB, BDH1, ALAS1, STIM2, FOXN1, PLAAT3, AICDA, EPB41L1, ZNF703, KDM1B, P4HA2, ANXA3, GABARAP, JAKMIP3, SPIRE1, PDIA5, MICA, ITGAL, CCDC61, GPD1, RHD, FZD3, SPAG8, SMPDL3B, PSME4, H2AC25, ADPRH, NAT10, GSTA4, SSR3, DNASE1, NPEPPS, MAP3K12, ZNF485, FAM13A, FGF12, CCDC159, SH3GL3, BAG2, COQ7, MAP3K5, IFITM3, PGRMC2, COCH, RAB12, CFL2, TMEM177, HBP1, ARPIN, TAC3, NDRG3, COBL, PNOC, ANKS4B, PYCARD, HIPK2, VGLL4, ETV6, EHD1, TMPRSS9, SPACA6, PPFIBP1, TNFRSF9, KLF10, SYDE2, RASD1, USP36, FAM153A, DUSP23, TAX1BP3, DNAH8, CMTM4, TREML2, HBA1, ABCB10, CCL4L2, UTP20, VSIG10, CCDC85B, TNNT1, SLC35E4, C3, DGKQ, MRGPRE, OSGEPL1, LGR4, PRR15, MYOF, HHIP, ADAMTS7, UAP1, MBNL2, MREG, SVIP, TGIF2, MRRF, ACSL6, SMCO4, RNASET2, DTX3, RABEPK, RHPN2, TATDN3, CCDC136, SDSL, PABIR3, SPSB4, ITSN1, POLR1A, CELF3, PCSK4, SNPH, HDAC5, WIPF1, NPAS1, CMAS, MLH3, TMTC1, ODAD4, CLCNKA, APOE, FAM117A, SUMF2, TMPRSS11F, PRKCZ, OTOP2, TNFRSF8, NEURL1, GRAMD1A, ATF3, VASH1, ACACB, VAV3, MST1, CRISPLD2, HSD17B6, TULP3, CARMIL2, DCAF4, ARPP21, SH3BP5, KMT5C, PGM2L1, DENND2B, CYBB, LRRC4B, ADGRA3, RTL9, MMD, ID2, KLHDC8A, MRM1, GJD3, NEBL, NTRK1, PLXNC1, TMEM121, TMEM150A, FTSJ3, GLUL, MAPK4, SLC25A37, PDK4, STX3, MBOAT1, COX15, WFS1, ADGRL1, TLE2, TNFSF14, CHST10, SMOX, SOX6, WDR36, KIFC3, NECTIN1, SH3KBP1, PRDM11, MBLAC1, TMEM276, AVPI1, REEP1, PTGDR2, HSDL1, CDR2L, SLC2A14, SYNGR1, PANX2, EGFL7, CFD, FCGRT, TBX6, ACSL4, ABLIM1, ARHGAP26, ANKRD29, NELFCD, AASDHPPT, ACAP1, ZNF81, SUSD2, GNAZ, NBPF20, TP53RK, LRP3, RGS14, GAL3ST1, DMBT1, AKR1C3, RBM4, DMXL2, SQSTM1, KIF5A, ABHD15, ARAP3, CSRNP1, SLC22A16, LRRC69, PGLYRP4, LAMC3, IMPDH1, ANKRD33B, NCF2, C17orf113, ZCRB1, PRXL2B, SEMA4A, ABHD8, SLC41A2, SLC25A48, ZNF165, ZBED6, EPM2AIP1, C2orf66, CCRL2, SURF6, STPG3, CLEC11A, ZNF124, NUDT3, MYRIP, PLVAP, HIP1, SCN2A, TMCC2, GEMIN6, IGFBP4, PIGW, CMSS1, ATP8A1, SMTN, PRMT6, RNF44, DBNDD1, GAA, TMOD2, CPEB4, ZMAT1, RYBP, SRGAP2B, ERG28, A2ML1, PKHD1L1, P2RY1, H3C10, PALD1, F3, EPS15, AMH, UPP1, NR3C2, THNSL1, ANXA2, ORAI2, FARP1, DDHD2, TGM1, HEPACAM2, OR2B6, PDE6B, EEF1A2, YWHAH, FCHO1, TJP3, AQP2, ZNF470, ZNF213, GM2A, SGSH, NKPD1, POP5, DDX31, CDKN1A, PTPRM, LRRN2, NRROS, NDRG2, USP25, NARS2, SRPRB, B3GNT7, PNPLA7, KRCC1, PSMB8, ULK2, ART4, NRBP1, IRAK1, ZNF573, MLLT1, TOP1MT, RASA4B, ADAT2, SYCP1, PAGE1, AMHR2, GPD2, TMSB4X, ZFYVE21, SMIM24, VILL, KIT, GRN, GRAP2, CKAP4, SRM, SPR, NOP16, SSC5D, PKLR, ARHGAP11B, ZFHX4, ITPRIPL1, ZNF79, STING1, GPR12, MSRB1, PMP22, SPON2, MYCBP2, FN1, EFHB, HVCN1, INPP1, QTGAL, MRPL12, DOP1B, PPFIA4, CHMP4C, CHCHD10, DDR2, TIFA, HERC6, GZF1, PHYHIP, PROSER1, MINDY4, PARP16, PDE9A, KIF19, C5, S100A11, BRWD1, CCDC138, DDX10, TRIB1, SLC6A9, CYTH4, STX12, SPRED2, SLC35D3, CREB3L3, ENTPD3, COX6B2, MAP1A, LRP12, IFFO2, MUC1, RAB5B, DHTKD1, EGFL8, IQGAP3, CD82, PDE10A, TUFT1, TRABD2A, ARHGAP28, FAM227A, FAM20B, IGFN1, HBD, LIPG, B3GNT3, PYGO1, FNBP1L, BCL9, GPR137, H4C4, MYO1E, HEY1, CERS6, FAM124B, PAX8, CNFN, GAL, RFLNB, HLF, LY75, URB1, SLC5A6, TMEM129, HPGDS, AP4S1, CFAP298-TCP10L, IL12RB2, RSAD1, NMU, DSP, MST1R, OR51M1, TAFA5, WDR3, SCAMP5, LAT2, TSNAX, TRIM63, UBAP2, MKS1, GSDMA, LOXL3, CMKLR1, VAV2, ALAS2, KCTD7, PSD3, METTL8, GYG1, SMIM45, CD24, RGS3, C2CD4B, IQCN, TRMT61A, SPOCK2, CLDN4, ELAPOR1, HPDL, PARPBP, LIG4, ZBTB47, TMSB4Y, ATP1B4, CAND2, SEMA3F, SESTD1, HDAC4, SLC16A9, TMBIM1, CD34, C16orf54, KCNK5, H2BC3, CELA2B, TMEM263, PAPSS2, CD226, FAM162B, RANGRF, GPM6B, ACTR3C, RIGI, CISD1, CMTM7, ATG9A, CDNF, CERCAM, ATG4A, SLCO2B1, C2orf42, STK17A, C11orf21, TNFRSF21, ARL2BP, ASXL3, MSH4, HMG20A, NUDT13, GTF2E1, TRIM52, ATP8B2, GLCCI1, EHD2, RPP40, SRC, CTSB, FZD4, INSRR, POP1, SERTAD1, ARMC9, ALG6, CPLANE2, PHB2, GEM, ESR2, CWF19L1, RASSF8, MAPK6, PODXL, C8G, SAMD10, PRR19, SKP2, SH3BGRL3, ACSS2, TRANK1, C5AR1, SYBU, PPP1R16B, LRRC3B, MYEF2, RIMKLB, DHODH, TCEAL9, FGD6, SUGCT, NHS, PHLDA1, LILRB3, GEMIN5, ZSWIM5, SRGN, SOD2, FAIM2, ARPC3, LCOR, RGS16, PSME3, SLFN14, CHST12, ERVMER34-1, SHISA7, E2F2, RAB3D, ZBTB4, DAD1, CBX2, FYN, SLCO4A1, GCLM, CDC42EP1, GPAT3, RLN3, H2AC6, KCNE3, H2AJ, OR2W3, FKBP11, BTN2A2, C12orf75, TMEM86B, VPS37B, ZNF114, POM121C, CAB39L, LHFPL2, FAM107B, TNFRSF11A, BEX1, NDUFV2, EPB41L2, ST8SIA1, ACTA2, CD276, TP53I13, L1CAM, RIPK2, MANBA, APOL4, PLA2G4A, PARP12, WDFY2, CDKN2D, CHRM3, RAB27A, ULK1, OR14L1, PACSIN1, EVPL, PTPN18, CTSO, IFNL4, MOSMO, STRN3, KLF2, GPC5, IRF2BP2, CRK, KIAA0930, ANO1, SECTM1, LHX6, SERPINB9, LRRC20, EPHX1, RHBDF1, ISG20, PANK1, KCNK2, SARM1, HMGCLL1, NPTX2, CFAP251, RGS9, SYNPO2, HAVCR2, SEC14L5, PDLIM2, TMEM216, KLF4, SMAD1, DUSP8, PRDM5, PCNP, MPDZ, SLC75A1, MYO5B, PEX19, OASL, CYB5R1, DHRS7, CBX7, CD109, SLC1A4, PYGL, FAM114A1, PPCS, OBSL1, MBOAT7, ATP23, ARMC10, SGMS2, ZSWIM4, CXXC5, DNALI1, TGFBRAP1, NKX1-2, TNFRSF19, CDC42EP3, KCNS1, ST8SIA5, H3C6, NHERF1, HBG2, P4HA1, EEF1AKMT4, ADAP1, PLXND1, ACSF2, SLC16A1, JUP, PIGV, BEGAIN, CES3, C16orf86, APPL2, MELTF, GAMT, MPZL3, BLMH, SAV1, MAP3K6, RNF144B, PKP1, ITGB3, PPP2R5B, TBC1D19, TEAD4, HAGHL, TRIB3, MSRB3, BIRC3, ITPR2, NDST1, HOMER2, TUBB1, SULT4A1, NBPF14, USP13, ARHGAP44, TESPA1, EXTL3, SOX13, LANCL3, SEMA3G, ZNF76, ARHGEF40, DST, SP6, BACH2, RALB, STMN3, UROD, DNM1, ESYT3, GUK1, RPRD1A, CBARP, TENT5C, GNG2, YEATS2, FABP5, AIG1, LYAR, DUSP19, NOL6, CHST14, MRC2, C3orf80, MTMR2, FMOD, ASIC4, QTRT1, FUT8, EBLN1, EXTL2, MPV17L, LY6G6C, STAR, FPGS, NMNAT3, RHEX, CRB1, HPGD, LARS2, TCTN2, TRAF1, KRT19, SCRN2, ABCB6, SLC6A19, HERPUD1, TRAK2, KRABD2, LYSMD4, LMLN, EXOC3L2, DCP1B, GALNT7, COL7A1, DNAJB2, KCNH4, FILIP1L, ACBD7, MGST1, SOHLH2, YOD1, PLP2, RNF207, S100A5, NOC3L, PDIA2, KALRN, TXNDC12, IL7, NLN, TBC1D4, NBPF26, ASTN2, SLC27A5, PLEKHF1, MISP3, SLC33A2, BIN2, SYNJ2, RSRP1, MYO5A, TRIM29, TIMP3, PGR, FBXO27, SSR1, PELI3, CRIP2, KIAA1958, CLDN3, HEY2, ARHGEF33, AMPD2, TMEM51, NCR3, MACROD2, PLPPR3, MAP3K2, USP12, PRPS2, PLCZ1, NLRP10, SCPEP1, ADAMTS17, RORA, FAM53A, ANKRD9, GPX1, CD320, SRP14, OSGIN1, C22orf31, FA2H, CASZ1, JPH1, CACUL1, BCL2, IFIT2, ENPP5, RRP12, MPV17, LONRF1, SLC4A3, SNCA, GAS6, GPR135, RXYLT1, TGFBR2, PNPLA8, ASL, UBE3D, H1-2, USP18, ACVR2B, DEPDC7, PDE4DIP, BHLHE40, DIXDC1, ITGB5, LAG3, TRIM6, TNFRSF14, UACA, LRRCC1, NIBAN2, AHDC1, CHST4, ADGRD2, ZDHHC18, RAP1B, CEP83, SCARF1, ERCC8, FHDC1, RRP1, HCFC2, ACAA2, PIDD1, SLC2A13, ADIPOR1, PCYT1B, FRMD4A, FGFBP3, SYNGR3, RASA4, DRC2, SLC25A43, KIF21B, SETDB2, CTSH, PALM3, ANKRD50, NTHL1, NCKAP5L, SLC39A14, AREG, SRCIN1, B4GALNT1, PPARGC1B, RNF24, FPGT-TNNI3K, CHI3L2, KHDRBS3, IQSEC3, HES6, BAIAP2L1, ARRB1, MAPK13, LYZ, FZD5, MLEC, C1orf167, TUBB4A, SLC28A3, TNS1, ABCA7, MTUS1, FRAT2, CAD, S1PR4, INTS13, NUDT15, SMIM30, DRC8, ATP8B3, ATOSB, FAM241A, KYNU, CILP2, CLCF1, HPCAL1, ESPN, LDHA, CACFD1, NMT2, BCL11A, CGREF1, ZNF835, CMTM3, CD47, BPNT2, NCF4, LAX1, PRKAR2B, HS2ST1, NPM3, IRF9, AGMAT, NCR3LG1, CD63, PIK3IP1, PASD1, BCKDHB, FYB1, TMEM74, NINL, OSM, ITGBL1, FAM184A, ACOT11, CREB3L1, WWC3, KCTD12, FURIN, MYO3B, MID2, PIK3CD, NUFIP1, MS4A4E, A4GALT, FLACC1, OPHN1, SLC2A1, SOX4, RASL11A, LRP5, COLGALT2, NOP9, LRATD2, TLDC2, ANLN, SOWAHC, CFP, ARHGAP1, TMTC3, ZNF273, ZNF532, BTG2, ATP13A3, DUSP5, PUS1, EIF4EBP3, CCDC169, CHERP, FKBP7, HSD17B10, ZNF70, CA1, IL17RB, ALG1L2, FOSB, STEAP1B, ARSB, DNAJC19, NR2F1, PAH, FRRS1L, PRELID3A, SOCS3, AKNA, RASGRP2, CELF2, UBE2H, LSM11, PNMT, PUS7, SCLY, CHTF8, TGFB3, BTG1, DUXB, STX1B, GRAMD1B, HSPA12B, MAPRE3, ZDHHC12, PIP5KL1, TAS2R4, NDUFAF2, ATRNL1, PFKM, SCAI, FOXH1, NFKB2, ST8SIA6, NECAB3, WBP2, C13orf46, PAF1, PINX1, CSK, GYPA, KLHL31, CALB1, TBC1D1, TICAM2, POLR1G, TPD52L1, TP53INP1, HDAC7, FFAR1, PALS2, WBP4, RAB37, SHTN1, TJP2, RTL8B, ANO5, MSMO1, L3HYPDH, NRTN, CHIC1, PPA1, MEN1, ABCA2, H2BC11, ANKRD33, ELK3, THEM6, ANKRD27, PRAG1, CREBRF, APOO, SETD6, ARHGEF6, ASB9, SEC31B, GLB1, TBC1D2, SZT2, EEF1AKMT3, RIMS3, CXCL16, TTC3, EMILIN1, CCDC86, BLVRB, C5orf24, TIMCC, SAXO4, UBASH3A, ZC3H11C, HSD17B14, CTNND1, RARG, FGF21, MPND, GRTP1, GCHFR, KLHL22, BET1L, KIAA1191, PEX11G, NARF, FRAT1, WEE1, HNF4A, MAP3K14, SCFD2, CELSR1, KCNT2, LDB3, BCAR3, GBGT1, ATP2A3, TRIM32, SORCS2, ATP6V0A1, VPS9D1, FERMT1, RRP9, GHDC, ATXN7L1, PLK3, PTPRF, FAM86B1, IGF2, AVIL, PAGE2B, MOB1B, DLG3, ZNF471, ANKRD24, BMAL1, TCEA2, LIN7B, PTK2B, LMBR1, DUSP7, CYTH2, LYRM7, AKR1C1, WHRN, SLC11A2, RNF182, FGFR4, NPTX1, FOXD4L1, SPINT1, MCCC2, XK, DEXI, TNS4, RUNX3, CDH6, FPR3, EXOSC5, TMEM184A, ISOC2, TUBA1A, MCF2, KLK1, ARL10, PALM2AKAP2, TRUB1, LRRC2, RHCE, DNAH1, ZP3, ACSM3, EML1, UNG, HSD17B8, GSN, YBX2, IRS1, ASPH, BCL7A, KHK, IGSF3, CHST2, POFUT3, ZC3H12D, ACTRT3, ATP5MC1, RAB33A, ATP8B1, PTPN3, BBS5, TPBG, CD9, RAB32, CPOX, GABARAPL1, NQO1, PRR7, RNF152, ZNF284, DOP1A, LRRC27, SP5, SYNPO2L, SMAD9, CCDC88B, ADM, GSTM4, JAG2, CEBPE, MZF1, DNAAF11, ETV4, PLB1, LPP, NUDT8, MAPK12, HSD11B2, ELF3, GBP5, HLA-A, DLX4, BAIAP3, AKAP19, SFXN2, SLC66A2, ATP13A2, SLC19A2, CDK15, LAMA1, DDN, VWA1, C1orf54, SLC27A4, CD52, FAM81A, LAMP3, AZU1, COX7C, TAF11, LRRC37A3, GRIN2D, SULT1A1, PIP4K2A, SH3TC2, CDKN1B, POMGNT1, ANAPC1, DNAH10, DNAJB5, FAM229A, IL16, TANC2, ALDH1A2, JAG1, USHBP1, ACVR1, TSPAN32, MTUS2, ZCCHC24, RABL6, IL2RB, ZNF608, S100A3, PDGFRL, H2AC18, LAMB3, SAMD4A, ZP2, KIAA1549, PDK3, POLD4, FAM89A, PPP1R18, PCDH9, SLC23A2, ZBTB16, AQP11, DUSP16, SLC4A1, PXYLP1, TCF15, FAM117B, CCNE2, CNN1, VASN, SLAMF7, GALT, MPI, LRRC8B, MPP2, PKD1L3, FCHO2, GPRASP1, CR1L, GNS, ARHGDIB, EGR2, MDGA1, KCNC3, SCML1, PTP4A3, CLN8, MYO1F, CARMIL3, THAP11, STK26, RNF125, ATP6V0E2, DENND5B, ZBTB43, LCP2, MAPK8IP1, SAT2, SSX2IP, TMEM123, RAB11FIP4, COTL1, MPZL1, RAB3A, SLA, PI16, SLC19A1, ZNF215, SLC30A2, OXNAD1, GPSM3, NFRKB, ITGB7, UBTD2, QDPR, NOTCH1, HILPDA, UTP25, SDC2, SLC16A5, FUBP1, ACE, SPTAN1, DLL3, CCR7, NLE1, TSPO2, ENDOD1, ETHE1, KLRG2, RASSF5, TCN1, EHBP1L1, SMYD2, PLXNB3, DOCK2, ST14, SLC12A8, RORC, MSS51, C4orf50, NEIL2, FES, GCNT1, DNER, NR1D1, CYCS, ANTXR2, SAMD15, TCP11L2, PBLD, HEMGN, GALNT14, RAI2, OGFRL1, CTSL, CC2D1B, ARHGDIG, PGM2, PPP1R3F, SLC25A32, LRRC8D, NCOA7, SVEP1, TRAF3IP3, LRRC57, ZNF618, FSTL3, CDC5L, PGBDF, MMP14, NT5DC3, EPM2A, VWA5A, GPT, RGS6, NAGS, ARHGAP6, RPIA, DDIT3, PNMA6A, SLC38A2, ACO1, SLC25A24, FAM111A, N4BP3, SAMD13, USP27X, VANGL1, NPR3, SLC40A1, MARS2, SGTB, ECM1, NR4A1, EDA2R, FAT1, MOB3A, DEF6, CA5B, KCNN4, HDHD2, RUNX1T1, CGA, SNAI3, NEXN, ITGAX, CARMIL1, LRRK2, AGAP2, PPP1R14A, EHD3, SCN1B, LCA5, MYO1A, CXCL2, ACTR3B, NAPSA, SPRY4, CA12, ZNF783, TNNC2, MCTP1, CCNDBP1, PLPP2, TNFRSF25, GADD45A, HCN3, CCNJL, ABCC3, FAM168A, TUSC2, ANKRD16, RGL2, PLAUR, LILRA2, SIRT3, MAST1, CLIP4, CCDC152, MYL6, LRIG1, TMEM204, SLC17A9, SLC37A2, H2BC12, KBTBD8, CPM, DFFB, PIK3CG, CYBRD1, FAM86B2, KLF6, NKD1, USP2, HBZ, CNR2, UTP14A, SRRD, PRELID3B, CD274, CDKN2AIP, FRMD6, SERPINE1, WT1, HLA-E, ABCA5, SLC35F2, APOC1, CNRIP1, CELA2A, SH3BGRL2, PARD3, ZNF502, NREP, TMEM87B, CYP4F3, BTG3, NEU1, SLC10A3, ITPR3, PFAS, CD81, DNAAF3, B3GNT8, RBPMS2, HOMER3, ZNF358, MYC, TWF1, FJX1, TRPV2, PPM1H, GYPE, THAP6, DNAJC28, IL13, DEPTOR, SFRP5, MACROH2A2, SLC36A1, GMPR, AFAP1L1, CEBPA, APOBEC3A, AGTRAP, GPR176, MRGPRG, EFHC2, RFX7, VAMP1, AHNAK2, TPRG1L, DBNDD2, ZNF219, FMNL1, ARMCX1, ZNF395, TIMM22, CDCP1, ARG2, DTX1, GLS, FBLN2, H2BC4, RHBDF2, FBXO41, CRB3, PRKCQ, SPATA32, CYP4F11, PLCD3, KATNAL1, PPEF1, ABTB2, TNFRSF13C, CCDC6, KCNQ5, ZNF596, HIGD1A, RASSF2, SLC46A1, ZNF367, FBXO7, COP1, NRSN2, RIPOR3, UROS, UBTD1, TMEM200B, CHMP5, MEX3A, CMBL, RAP1GDS1, TSTD1, KLHL6, TSPAN4, B3GALNT1, NECTIN2, ZNF385B, PMEL, MIMS2, TUBG2, TMED3, CFAP70, PXK, DYSF, FOSL2, ADCY3, PMAIP1, GINS1, TM6SF1, ZNRF3, SPMIP4, MGME1, CYB5R5, BTBD18, DOCK10, ACSM1, ATP6V1D, KDELR3, CCDC178, CTSW, VAMP2, TAP2, RIC3, SLC11A1, VWA5B2, MACO1, RUNDC3A, RASGEF1A, MRPS26, RAB7B, SLC12A6, GPR75, NOL4L, MAML2, SLC30A10, ABHD17C, HMBS, SPP1, TCF4, TAFA2, SELENON, GPR85, NF2, SOX12, SCIN, EPB41, MESP2, PLOD2, GDF11, TMEM97, RUNX2, PODXL2, CASS4, LBH, F2RL3, CIBAR1, PRRC2B, SMARCA2, TRPA1, TYSND1, ZC3H6, PAPPA, ARHGAP25, OAS3, STEAP1, YES1, FAXDC2, ADGRL2, ACYP2, SP140L, DYNLT3, CSF1, MEGF11, APOL6, SLC25A42, MXD3, ANXA8, MESD, CCND3, SFXN4, LOX, CTSC, HS6ST1, PLCL1, VIL1, SH2D2A, TMA7B, HSBP1L1, SH2D5, HEPH, PAQR9, EIF4EBP1, SERTAD3, ZYG11A, ADAM22, ZC3HAV1L, SEPTIN8, RNF11, TERT, TSPAN10, GSTP1, HPN, TRPC4, WASF2, GSTM3, CEACAM1, CPNE7, EPX, ADGRV1, ATP7B, ADGRG1, RBMS2, PRMT5, PTPRN, CALB2, FZD8, C1orf116, TRAF3, TMEM171, COX16, NBPF10, DPH2, WDR35, SIPA1, HPSE, PRX, GPRASP2, ZFP64, SEMA4G, ADAMTS14, DGLUCY, STAC3, CAVIN3, GABBR1, BIN1, PHF1, SMIM5, TULP1, SLC16A10, PITPNC1, BAMBI, F2RL1, SERPINB6, MARCHF1, LGALS7B, ADARB1, BSDC1, STK32C, ACY1, HCLS1, ISCA2, VAT1L, CRYAB, RIPOR2, GYPB, SMIM10, SCGB3A1, SH3GL2, PEG3, TSPAN33, F2R, RAD21L1, SAMD8, TP73, AQP1, SKA2, HUNK, SPRY3, AGBL5, NT5DC4, DHRS13, NBL1, P2RX5, TMEM182, NEFH, IER3, COL9A1, CHDH, KLC3, E2F7, RHOBTB3, RLBP1, PGD, LPL, ITGB2, FRYL, CLSTN2, KCNK13, MVP, H2BC7, ABO, MEST, ZNF474, TAP1, PNLIP, GPR161, CSRP1, ZFP36L2, EHBP1, SEMA5A, SMIM14, KCNK3, SMYD5, TTI1, MIPEP, ST3GAL2, SOX21, LPAR2, FNDC10, GCM2, CD58, CEMIP2, KRT13, SLAIN1, SYTL1, CABLES1, CABP7, IL6ST, H3C8, SHANK1, GADD45G, GDF3, TRIM24, SYNC, IRF5, TMCC3, HSPB6, IVD, NCF1, H4C8, VWA7, HLA-DPB1, GNAQ, TMEM132C, GOLGA4, GALK2, NR4A2, SOWAHA, LTF, PRKD3, FCGR1A, TMEM67, TBKBP1, HDHD5, CSF2RB, PNMA3, RIN3, ULBP2, CACHD1, NPM1, CNKSR2, CYP17A1, TUBB2A, SSC4D, DUOX2, BCL6
